Paper: PMC7160986
Source: Rummagene, which extracts columns of genes from supplementary tables. Genes are given as human symbols even where the study used another organism, and not in the table's order.

Column: 12903_2020_1105_MOESM3_ESM.docx-0-Item_no
Caption: correlation was considered good (r = 0.85 for the knowledge section and r = 0.9**1**)  Additional file 3 : Supplementary Analysis 1: Psychometric properties of the knowledge questionnaire
Genes (9): KRT9, KRT1, KRT7, KRT14, KRT3, KRT10, KRT4, KRT15, KRT5
